Gene lists read by software from the paper's tables and supplementary files (Rummagene). Names were converted to human gene symbols, whatever the organism studied; row order is not kept.

Genes (8): C12orf57, C4A, C9, C2, C6, C7, C5, C3
Column: mmc1.docx-4-Unnamed_0

Paper: PMC11780950
